Paper: PMC12060184
Gene lists read by software from the paper's tables and supplementary files (Rummagene). Names were converted to human gene symbols, whatever the organism studied; row order is not kept.

Column: v1.xml-Table_1-Gene_Symbol
Genes (10): HCFC1, HNRNPK, MDC1, MSH2, PDS5A, RPA1, SF3B1, SF3B3, SMARCC1, TMPO
